Paper: PMC11405524
Gene lists read by software from the paper's tables and supplementary files (Rummagene). Names were converted to human gene symbols, whatever the organism studied; row order is not kept.

Column: 41598_2024_71669_MOESM2_ESM.xlsx-Table_T1A-Ttile_The_28_taste_perception_related_genes_included_in_the_analysis; 41598_2024_71669_MOESM2_ESM.xlsx-Table_T1B-Unnamed_6; 41598_2024_71669_MOESM2_ESM.xlsx-Table_T1C-Unnamed_1
Genes (28): TAS2R38, TAS2R39, TAS2R40, TAS2R50, TAS2R3, TAS2R30, TAS2R5, TAS2R43, TAS2R20, TAS2R41, TAS2R7, TAS2R42, SCNN1A, TAS2R10, TAS1R2, SCNN1D, TAS2R13, TAS1R1, TAS2R14, TAS2R31, TAS2R9, TAS1R3, TAS2R19, TAS2R8, TAS2R46, SCNN1B, TAS2R60, TAS2R4

Column: 41598_2024_71669_MOESM2_ESM.xlsx-Table_T1B-Unnamed_5; 41598_2024_71669_MOESM2_ESM.xlsx-Table_T1C-Title_Number_of_eQTL_associated_with_each_mRNA_after_adjusting_for_multiple_testing
Genes (27): TAS2R7, TAS2R19, TAS2R42, TAS2R4, TAS2R46, SCNN1D, TAS2R3, TAS2R13, TAS1R1, TAS2R39, TAS2R9, TAS2R50, TAS1R3, TAS2R10, TAS2R43, TAS2R31, TAS2R30, TAS2R8, TAS1R2, TAS2R41, TAS2R60, SCNN1A, SCNN1B, TAS2R40, TAS2R20, TAS2R38, TAS2R5

Column: 41598_2024_71669_MOESM2_ESM.xlsx-Table_T1D-Unnamed_4
Genes (16): TAS2R46, TAS2R20, TAS2R10, TAS2R42, TAS2R31, TAS2R14, TAS2R50, TAS2R60, TAS1R2, TAS2R30, TAS2R19, TAS2R43, TAS2R4, TAS2R5, TAS2R41, TAS2R13
